Paper: PMC13606954
Source: Rummagene, which extracts columns of genes from supplementary tables. Genes are given as human symbols even where the study used another organism, and not in the table's order.

Column: pcbi.1014655.s002.pdf-0-CMAS
Genes (55): NANS PAPSS1 ST6GAL1 MGAT5 C1GALT1 GMDS GALNT3 ALG6 B3GNT6 NANP STT3B ABO HS3ST6 HS3ST3A1 GCNT1 GNE FUT2 NEU4 FCSK NEU1 ALG3 MAN1B1 C1GALT1C1 ALG5 GALNT10 MGAT3 SLC35B2 FPGT UAP1 FUT1 MGAT2 MAN1A1 B4GALT3 B3GNT2 CHST2 CHST11 MGAT4B ST6GAL2 GALNT2 NEU2 B4GALT6 CHST1 SLC35A2 STT3A GALNT7 B4GALT5 CHST3 NEU3 ST3GAL1 HS3ST5 GALNT1 ALG1 ST3GAL2 CHST15 MGAT4A

Column: pcbi.1014655.s017.xlsx-Donor_substrates-Gene
Genes (14): SLC35A2 GFUS NANS CMAS FCSK FPGT NANP UAP1 SLC35C1 UGP2 SLC35A1 GMDS GNE GALE
